Source: Rummagene, which extracts columns of genes from supplementary tables. Genes are given as human symbols even where the study used another organism, and not in the table's order.

Genes (7): ADAP2, ALOX5AP, APOBEC3C, FCGRT, GNG5, LRRC25, SP100
Column: fgene-11-00441.nxml--Genes
Caption: optimized for constructing a risk signature when implementing the stepwise multivariable Cox regression analysis (**Table 2**)  Results of the seven key genes in the multivariable Cox regression analysisADAP2ALOX5APAPOBEC3CFCGRTGNG5LRRC25SP100

Paper: PMC7216823
